Paper: PMC3365384
Source: Rummagene, which extracts columns of genes from supplementary tables. Genes are given as human symbols even where the study used another organism, and not in the table's order.

Column: 13148_2011_Article_27.nxml--Gene_ID
Caption: Of these, 54 genes were down-regulated in response to both treatments (Fig. 1b; Table **2**)  Genes identified by microarray, ChIP-Seq, and genomic PCR as up-regulated subsequent to GRPR signaling via HP1βFAM13AGBE1PLK3SLCO1B3PLOD2ACSF2AKAP7APOL1ARL14BCL3BDH2BNIP3LCCDC64CDKN1ACDKN1CCLIC3CYP3A5P2DUSP6ENO2FABP1FOSL1FSCN1FXYD3GAL3ST1GEMGPR87HMGCS2HRH1KDM4BLAMA3LDLRLGALS1MAFFNAB2NDRG1NDUFA4L2P4HA1PDE9APER2PHLDA1PTK6PTPRHPTPRRRARRES1RHOFSCARF1SGK1SERPINB9SLC11A2SPAG4TFF2ZNF274
Genes (51): MAFF P4HA1 GAL3ST1 NDRG1 RHOF PER2 APOL1 PTK6 AKAP7 ACSF2 BICDL1 SCARF1 LGALS1 PTPRR ENO2 SGK1 BCL3 FOSL1 DUSP6 ZNF274 BNIP3L TFF2 PLK3 SLC11A2 FAM13A RARRES1 SLCO1B3 CDKN1C HMGCS2 FSCN1 PHLDA1 ARL14 LAMA3 GBE1 GPR87 HRH1 PDE9A NAB2 KDM4B BDH2 CLIC3 PLOD2 CDKN1A COXFA4L2 SERPINB9 SPAG4 FABP1 FXYD3 PTPRH LDLR GEM
